Paper: PMC11184607
Gene lists read by software from the paper's tables and supplementary files (Rummagene). Names were converted to human gene symbols, whatever the organism studied; row order is not kept.

Column: pt4c00049_si_001.pdf-1-IL-2
Genes (6): FGF2, IL10, IL17A, IL17F, IL5, IL9
